Paper: PMC7079363
Source: Rummagene, which extracts columns of genes from supplementary tables. Genes are given as human symbols even where the study used another organism, and not in the table's order.

Column: 12865_2020_342_MOESM4_ESM.xlsx-curated_string_interactions_2-Supplementary_Table_Network_curated_from_STRING_database
Caption: Additional file 4 Curated Network. Data provided as an Excel spread sheet
Genes (1207): ABCB1, ABL1, ACAP2, ACKR1, ACKR3, ACTB, ACTG1, ACTN1, ACTN4, ACVR1, ACVR1B, ACVR2B, ACVRL1, ADAM12, ADCY1, ADCY2, ADCY3, ADCY4, ADCY5, ADCY6, ADCY8, ADCYAP1, ADM2, ADORA2B, ADRB1, ADRB3, AFDN, AGAP2, AGTR2, AKAP13, AMHR2, ANXA1, AP2A1, AP2A2, AP2B1, AP2M1, AP2S1, APC, APC2, APP, AR, ARAF, ARAP1, ARAP2, ARF6, ARFGAP1, ARHGAP35, ARHGAP4, ARHGEF1, ARHGEF11, ARHGEF12, ARHGEF3, ARHGEF4, ARNT, ARNT2, ARR3, ARRB1, ARRB2, ASAP2, ASAP3, ASPH, ATF3, ATM, AVP, AVPR1A, AVPR1B, AXIN1, AXIN2, BAX, BCAR1, BCL2, BCL2L1, BCL2L11, BCR, BDKRB1, BDKRB2, BID, BIRC2, BIRC3, BIRC5, BLK, BMP2, BMP7, BMPR1A, BMPR1B, BMPR2, BRAF, BRCA2, CAB39L, CALCA, CALCB, CALCRL, CALM1, CALM2, CALM3, CAMK4, CASP3, CASP8, CASP9, CASR, CBFB, CBL, CBLB, CBLC, CCK, CCKAR, CCL1, CCL11, CCL13, CCL15, CCL16, CCL18, CCL19, CCL20, CCL21, CCL24, CCL25, CCL26, CCL27, CCL28, CCL3, CCL3L3, CCL4, CCL4L1, CCL5, CCL7, CCL8, CCND1, CCNE2, CCR1, CCR10, CCR2, CCR3, CCR4, CCR5, CCR7, CCR8, CCR9, CD27, CD28, CD3E, CD3G, CD40, CD40LG, CD80, CD86, CDC42, CDH1, CDH5, CDK1, CDKN1A, CDKN1B, CDKN2A, CDKN2B, CFL1, CHMP1B, CHMP2A, CHMP2B, CHMP3, CHMP4C, CHMP5, CHMP6, CHRM3, CHRM5, CITED2, CLCF1, CLDN1, CLDN10, CLDN14, CLDN15, CLDN17, CLDN18, CLDN2, CLDN22, CLDN23, CLDN3, CLDN4, CLDN5, CLDN6, CLDN7, CLDN8, CLDN9, CLTA, CLTB, CLTC, CLTCL1, CNTF, CNTFR, COL1A2, COL4A1, COL4A2, COL4A4, COL4A6, COPS5, CREBBP, CRKL, CRLF2, CSF1, CSF1R, CSF2, CSF2RA, CSF2RB, CSF3R, CSK, CSNK1D, CTBP1, CTBP2, CTF1, CTNNA1, CTNNA2, CTNNA3, CTNND1, CUL2, CX3CR1, CXCL1, CXCL10, CXCL11, CXCL12, CXCL13, CXCL16, CXCL2, CXCL3, CXCL5, CXCL6, CXCL8, CXCL9, CXCR1, CXCR2, CXCR3, CXCR4, CXCR5, CXCR6, CYBA, CYBB, CYCS, CYSLTR2, DAB2, DAPK1, DAPK3, DCC, DDIT4, DGKI, DHH, DMP1, DNAJC6, DNM1, DNM3, DRD1, DRD2, DRD3, DRD5, DVL1, EDA, EDA2R, EDN2, EDN3, EFNA1, EGF, EGFR, EGLN1, EGLN2, EGLN3, EHD2, EIF1, EIF2B3, EIF2B4, EIF4B, EIF4E, EIF4E1B, EIF4EBP1, ELAVL1, ELK1, ELMO1, ELOB, EP300, EPAS1, EPHB2, EPN1, EPO, EPS15, ERBB3, ERBB4, ESR1, ETS1, EZR, F11R, F2R, F2RL3, FAS, FASLG, FFAR1, FFAR3, FGB, FGF1, FGF10, FGF12, FGF16, FGF17, FGF18, FGF19, FGF2, FGF20, FGF21, FGF22, FGF23, FGF5, FGF6, FGF7, FGF8, FGF9, FGFR3, FGFR4, FGG, FGR, FHL2, FLT1, FLT3, FLT3LG, FLT4, FN1, FOSB, FOSL1, FOXO1, FOXO3, FSHB, FYN, FZD1, FZD3, FZD4, FZD5, FZD6, FZD7, FZD8, FZD9, GABBR2, GADD45A, GAL, GALR1, GALR2, GALR3, GATA2, GDF5, GH1, GH2, GHR, GHRH, GHRHR, GIP, GIPC1, GIT1, GLI1, GLI2, GLI3, GLP2R, GNA12, GNA13, GNA15, GNAI2, GNAI3, GNAL, GNAO1, GNAQ, GNAT2, GNB1, GNB2, GNB4, GNB5, GNG12, GNG2, GNG3, GNG4, GNG5, GNG8, GNGT1, GNGT2, GNRH1, GNRH2, GPR132, GPR17, GPR39, GPR4, GPR55, GPR65, GPR68, GRB2, GRIN1, GRK1, GRK5, GRK6, GRM2, GRM3, GRM7, GSK3B, GSTP1, HCAR3, HCK, HCRTR2, HDAC1, HEBP1, HGF, HGS, HHIP, HIC1, HIF1A, HIF1AN, HIF3A, HLA-A, HLA-B, HLA-DMA, HLA-DMB, HLA-DPA1, HLA-DPB1, HLA-DQA2, HLA-DRA, HLA-DRB1, HLA-DRB5, HLA-E, HLA-F, HRAS, HRH1, HRH3, HRH4, HSP90AA1, HSP90AB1, HSP90B1, HSPA1B, HSPA1L, HSPA2, HSPA8, HTR1B, HTR1D, HTR1E, HTR1F, HTR2A, HTR2C, HTR4, HTR5A, HTR6, HTR7, IAPP, ICOS, IFNA1, IFNA10, IFNA13, IFNA14, IFNA16, IFNA17, IFNA2, IFNA21, IFNA4, IFNA5, IFNA6, IFNA8, IFNAR1, IFNAR2, IFNB1, IFNE, IFNGR1, IFNGR2, IFNK, IFNL1, IFNL2, IFNL3, IFNLR1, IFNW1, IGF1, IGFBP3, IHH, IL10, IL10RA, IL10RB, IL11RA, IL12A, IL12B, IL12RB1, IL12RB2, IL13, IL13RA1, IL15, IL15RA, IL17A, IL17RA, IL17RB, IL18, IL18R1, IL18RAP, IL19, IL1A, IL1B, IL1R1, IL1R2, IL1RAP, IL2, IL20, IL20RA, IL20RB, IL21R, IL22, IL22RA1, IL22RA2, IL23A, IL23R, IL24, IL25, IL2RA, IL2RG, IL3, IL3RA, IL4, IL4R, IL5, IL5RA, IL6, IL6R, IL6ST, IL7, IL7R, IL9, INHBA, INHBB, INHBC, INHBE, INPP5D, INS, ITCH, ITGA1, ITGA10, ITGA11, ITGA4, ITGA5, ITGA6, ITGA7, ITGA8, ITGA9, ITGAL, ITGAM, ITGAV, ITGB1, ITGB2, ITGB3, ITGB7, ITPR2, ITPR3, ITSN1, JAK1, JAM2, JUNB, JUP, KDR, KISS1, KISS1R, KIT, KITLG, KLK3, KNG1, KRAS, LAMA1, LAMA2, LAMA3, LAMA4, LAMA5, LAMB1, LAMB2, LAMB3, LAMC1, LAMC2, LAMC3, LCK, LDHA, LDLRAP1, LEF1, LEP, LEPR, LHB, LHCGR, LIFR, LPAR2, LPAR3, LPAR4, LTA, LTB, LTB4R2, MAP2K1, MAP2K2, MAP2K4, MAP3K14, MAPK10, MAPK11, MAPK12, MAPK13, MAPK14, MAPK3, MAPK7, MAPK8, MAPK9, MAX, MC1R, MC3R, MC4R, MC5R, MCF2, MCHR2, MDM2, MECOM, MET, MITF, MLN, MLST8, MMP1, MMP14, MMP2, MMP3, MMP9, MPL, MSH2, MSH3, MSH6, MTNR1A, MTNR1B, MTOR, MVB12B, MYC, MYL10, MYL11, MYL12A, MYL12B, MYL5, MYL7, NCF1, NCF2, NCK1, NCK2, NCOA4, NEDD4, NET1, NFATC1, NFATC2, NFKB1, NFKB2, NFKBIA, NFKBIB, NMB, NMBR, NMUR1, NMUR2, NOS3, NOX1, NPBWR1, NPFF, NPFFR1, NPPA, NPS, NPW, NPY, NPY1R, NPY2R, NPY4R, NPY5R, NRAS, NRP1, NRP2, NTRK1, NTS, NTSR1, OBSCN, OCLN, OPN1LW, OPN1SW, OPN3, OPRD1, OPRK1, OPRL1, OR10A3, OR10A4, OR10A6, OR10AG1, OR10C1, OR10G3, OR10G4, OR10G7, OR10H2, OR10J1, OR10J5, OR10K1, OR10K2, OR10S1, OR10W1, OR11G2, OR14A16, OR14J1, OR14K1, OR1A1, OR1B1, OR1D2, OR1D5, OR1E1, OR1G1, OR1J1, OR1J2, OR1K1, OR1L1, OR1L4, OR1L6, OR1S1, OR2A14, OR2A2, OR2A25, OR2A4, OR2A5, OR2A7, OR2AE1, OR2AK2, OR2B11, OR2B2, OR2B3, OR2C1, OR2C3, OR2G3, OR2G6, OR2J3, OR2L13, OR2L2, OR2L3, OR2L8, OR2M2, OR2M3, OR2M7, OR2S2, OR2T1, OR2T11, OR2T2, OR2T27, OR2T29, OR2T3, OR2T33, OR2T35, OR2T4, OR2T5, OR2W3, OR2Y1, OR3A1, OR3A2, OR3A3, OR4A15, OR4A16, OR4A47, OR4B1, OR4C11, OR4C16, OR4C3, OR4D5, OR4E2, OR4F15, OR4F17, OR4F5, OR4F6, OR4K1, OR4K13, OR4K15, OR4K17, OR4K2, OR4K5, OR4N2, OR4N5, OR4S1, OR4S2, OR4X1, OR51A2, OR51A4, OR51A7, OR51B2, OR51B4, OR51B5, OR51B6, OR51D1, OR51E2, OR51F2, OR51G1, OR51G2, OR51I1, OR51I2, OR51L1, OR51M1, OR51Q1, OR51S1, OR51T1, OR52A1, OR52A5, OR52B6, OR52D1, OR52E2, OR52E4, OR52E6, OR52E8, OR52H1, OR52I1, OR52K1, OR52L1, OR52N1, OR52N2, OR52N4, OR52N5, OR52R1, OR52W1, OR56A3, OR56A4, OR56B4, OR5A1, OR5A2, OR5AC2, OR5AS1, OR5AU1, OR5C1, OR5D13, OR5D16, OR5H2, OR5H6, OR5I1, OR5J2, OR5K2, OR5L2, OR5M8, OR5M9, OR5P2, OR5T1, OR5T2, OR5T3, OR5V1, OR5W2, OR6A2, OR6B1, OR6B2, OR6C1, OR6C2, OR6K2, OR6K3, OR6K6, OR6M1, OR6N2, OR6Q1, OR6S1, OR6T1, OR6Y1, OR7G2, OR7G3, OR8A1, OR8B12, OR8B3, OR8B4, OR8D1, OR8H1, OR8H2, OR8H3, OR8J3, OR8K1, OR8K3, OR8S1, OR8U3, OR9A2, OR9G4, OR9I1, OS9, OSMR, OXT, OXTR, P2RY12, P2RY13, P2RY14, P2RY2, P2RY6, P4HB, PAG1, PAK1, PARD3, PARD6B, PARD6G, PDE11A, PDE1A, PDE2A, PDE3A, PDE4B, PDE4C, PDE4D, PDE7A, PDE8A, PDGFA, PDGFB, PDGFC, PDGFRA, PDGFRB, PDPK1, PDYN, PECAM1, PENK, PF4, PGF, PGM1, PIAS1, PIAS2, PIAS3, PIAS4, PIGR, PIK3C2G, PIK3CA, PIK3CB, PIK3CD, PIK3CG, PIK3R1, PIK3R2, PIK3R3, PIK3R5, PIK3R6, PIP4K2B, PIP5K1B, PLA2G4A, PLCB1, PLCB2, PLCB3, PLCG1, PLCG2, PLD2, PLEKHG2, PLEKHO2, PLG, PLXNB1, PMCH, PML, PNOC, POMC, PPARD, PPARG, PPBP, PPP1CA, PPP1R1B, PPP2CA, PPP2CB, PPP2R1A, PPP2R1B, PPP2R5D, PPP3CA, PPP3CB, PPP3R1, PPY, PRKAA1, PRKAA2, PRKACA, PRKACB, PRKACG, PRKAR1A, PRKAR2A, PRKAR2B, PRKCA, PRKCB, PRKCE, PRKCH, PRKCI, PRKCQ, PRKCZ, PRL, PRLR, PROK1, PTAFR, PTCH1, PTCH2, PTEN, PTGDR, PTGER1, PTGER2, PTGER3, PTGER4, PTGFR, PTGIR, PTGS2, PTH, PTH1R, PTHLH, PTK2B, PTPN11, PTPN13, PTPN6, PTPRC, PYY, QRFP, QRFPR, RAB11A, RAB11FIP1, RAB11FIP3, RAB11FIP4, RAB31, RAB4A, RAB5A, RAB5B, RAB5C, RABEP1, RAC1, RAC3, RALB, RALBP1, RALGDS, RAMP1, RAMP3, RAP1A, RAP1B, RAPGEF3, RAPGEF4, RARA, RARB, RASA1, RASGRF1, RASGRF2, RASGRP1, RASGRP2, RASSF1, RASSF5, RB1, RELA, RET, RGR, RGS11, RGS12, RGS18, RGS19, RGS4, RGS6, RGS7, RGS9, RHEB, RHO, RHOB, RHOG, RHOH, RICTOR, RLN2, RNF41, ROCK1, ROCK2, RPA1, RPS6, RPS6KA1, RPS6KA2, RPS6KA3, RPS6KA6, RPS6KB1, RPS6KB2, RPTOR, RRH, RUNX1, RUNX1T1, RXFP1, RXFP3, RXRB, RXRG, S1PR1, S1PR2, S1PR4, S1PR5, SAA1, SCT, SDCBP, SERPINE1, SH3GL2, SH3GL3, SH3GLB2, SH3KBP1, SHC1, SHC2, SHH, SIPA1, SMAD2, SMAD3, SMAD4, SMO, SMURF1, SMURF2, SNF8, SOS1, SOS2, SP1, SRC, SST, SSTR1, SSTR2, SSTR3, SSTR4, SSTR5, STAM2, STAMBP, STAT1, STAT2, STAT3, STAT5A, STAT5B, STK11, STK36, STK4, STRADA, SUFU, TAAR5, TAAR8, TAF1, TAS1R1, TAS1R3, TBXA2R, TCF7, TCF7L1, TCF7L2, TFRC, TGFA, TGFB1, TGFB2, TGFB3, TGFBR1, TGFBR2, THBS1, THY1, TNC, TNF, TNFRSF10B, TNFRSF10C, TNFRSF10D, TNFRSF11A, TNFRSF11B, TNFRSF12A, TNFRSF13B, TNFRSF13C, TNFRSF14, TNFRSF18, TNFRSF1B, TNFRSF21, TNFRSF25, TNFRSF4, TNFRSF6B, TNFRSF8, TNFRSF9, TNFSF10, TNFSF11, TNFSF12, TNFSF13, TNFSF13B, TNFSF14, TNFSF15, TNFSF18, TPM3, TPR, TRAF1, TRAF2, TRAF3, TRAF5, TRAF6, TRH, TRHR, TRIO, TRPC7, TSC1, TSG101, TSLP, TXK, UBQLN1, ULK1, ULK2, ULK3, USP8, UTS2B, VAV1, VAV2, VCAM1, VEGFA, VEGFB, VEGFC, VEGFD, VHL, VIP, VIPR1, VPS25, VPS28, VPS36, VPS37A, VPS37B, VPS37C, VPS45, VPS4A, VPS4B, VTA1, WASL, WNT1, WNT10B, WNT2, WNT2B, WNT3, WNT4, WNT5A, WNT5B, WNT6, WNT7A, WNT7B, WNT8A, WNT8B, WNT9A, WNT9B, WWP1, XCL1, XCL2, XCR1, XIAP, YES1, YWHAB, ZBTB16

Column: 12865_2020_342_MOESM4_ESM.xlsx-curated_string_interactions_2-Unnamed_1
Caption: Additional file 4 Curated Network. Data provided as an Excel spread sheet
Genes (1211): ABL1, ACAP1, ACKR1, ACKR3, ACKR4, ACTB, ACTG1, ACTN1, ACTN4, ACVR1, ACVR2A, ACVR2B, ADAM12, ADCY1, ADCY2, ADCY3, ADCY4, ADCY5, ADCY6, ADCY8, ADCYAP1, ADM2, ADORA2B, ADRB1, ADRB3, AFDN, AGTR2, AKAP13, AMH, AMHR2, ANXA1, AP2A1, AP2A2, AP2M1, AP2S1, APC, APP, APPL1, AR, ARAF, ARAP1, ARAP2, ARAP3, ARF6, ARFGAP1, ARHGAP35, ARHGAP4, ARHGEF1, ARHGEF11, ARHGEF12, ARHGEF17, ARHGEF3, ARHGEF4, ARNT, ARNT2, ARR3, ARRB1, ARRB2, ASAP2, ASPH, ATM, AVP, AVPR1A, AVPR1B, AXIN1, AXIN2, BAX, BCAR1, BCL2, BCL2L1, BCL2L11, BCR, BDKRB1, BDKRB2, BHLHE40, BID, BIRC2, BIRC3, BIRC5, BLK, BMP2, BMP7, BMPR1A, BMPR2, BRAF, CAB39, CALCA, CALCB, CALCRL, CALM1, CALM2, CALM3, CAMK4, CASP3, CASP8, CASP9, CASR, CBFB, CBL, CBLB, CBLC, CCDC6, CCK, CCKAR, CCL1, CCL11, CCL13, CCL16, CCL17, CCL19, CCL2, CCL20, CCL21, CCL22, CCL24, CCL25, CCL26, CCL27, CCL28, CCL3, CCL3L3, CCL4, CCL5, CCL7, CCL8, CCND1, CCNE2, CCR1, CCR10, CCR2, CCR3, CCR4, CCR5, CCR7, CCR8, CCR9, CD28, CD3E, CD3G, CD4, CD40, CD40LG, CD70, CD80, CD86, CDC42, CDH1, CDH5, CDK1, CDKN1A, CDKN1B, CDKN2A, CDKN2B, CFL1, CHMP1B, CHMP2B, CHMP3, CHMP4B, CHMP4C, CHMP5, CHMP6, CHRM3, CHRM5, CLCF1, CLDN1, CLDN10, CLDN11, CLDN14, CLDN15, CLDN17, CLDN18, CLDN22, CLDN23, CLDN3, CLDN4, CLDN5, CLDN6, CLDN7, CLDN8, CLDN9, CLTA, CLTB, CLTC, CLTCL1, CNTF, CNTFR, COL1A2, COL4A1, COL4A2, COL4A4, COL4A6, COPS5, CREBBP, CRKL, CSF1, CSF1R, CSF2, CSF2RA, CSF2RB, CSF3, CSK, CSNK1D, CTBP1, CTBP2, CTF1, CTNNA1, CTNNA2, CTNNA3, CTNND1, CUL2, CX3CL1, CX3CR1, CXCL1, CXCL10, CXCL11, CXCL12, CXCL13, CXCL14, CXCL16, CXCL2, CXCL3, CXCL5, CXCL6, CXCL8, CXCL9, CXCR1, CXCR2, CXCR3, CXCR4, CXCR5, CXCR6, CYBA, CYBB, CYCS, CYSLTR2, DAB2, DAPK1, DAPK2, DCC, DDIT4, DGKI, DHH, DMP1, DNAJC6, DNM1, DNM3, DRD1, DRD2, DRD3, DRD5, DVL1, EDA, EDA2R, EDAR, EDN2, EDN3, EFNA1, EFNB1, EGF, EGFR, EGLN1, EGLN3, EGR1, EHD2, EHD4, EIF1, EIF1AX, EIF2B2, EIF2B3, EIF4B, EIF4E, EIF4E1B, EIF4E2, EIF4EBP1, ELAVL1, ELMO1, ELOB, EP300, EPAS1, EPHB2, EPN1, EPN3, EPO, EPOR, EPS15, ERBB3, ERBB4, ESR1, ETS1, EZR, F11R, F2R, F2RL3, FABP4, FAS, FASLG, FFAR1, FFAR3, FGB, FGF10, FGF13, FGF16, FGF18, FGF19, FGF2, FGF20, FGF22, FGF23, FGF4, FGF5, FGF6, FGF7, FGF8, FGF9, FGFR3, FGFR4, FGG, FGR, FHL2, FLT1, FLT3, FLT4, FN1, FOSB, FOSL1, FOXO1, FOXO3, FSHB, FYN, FZD1, FZD3, FZD4, FZD5, FZD6, FZD7, FZD8, FZD9, GABBR2, GADD45A, GAL, GALR1, GALR2, GALR3, GATA2, GDF5, GH1, GH2, GHRH, GHRHR, GHRL, GIP, GIPC1, GIT1, GLI1, GLI2, GLI3, GLP2R, GNA12, GNA13, GNA15, GNAI2, GNAI3, GNAL, GNAO1, GNAQ, GNAT1, GNAT2, GNB1, GNB2, GNB4, GNB5, GNG12, GNG2, GNG3, GNG4, GNG5, GNG8, GNGT1, GNGT2, GNRH1, GNRH2, GPR132, GPR17, GPR39, GPR4, GPR55, GPR65, GPR68, GRB2, GRIN1, GRK1, GRK5, GRM2, GRM3, GRM7, GSK3B, HCAR3, HCK, HCRTR2, HDAC1, HEBP1, HGF, HGS, HHIP, HIF1A, HIF1AN, HIF3A, HLA-A, HLA-B, HLA-DMA, HLA-DMB, HLA-DPA1, HLA-DPB1, HLA-DQA2, HLA-DRA, HLA-DRB1, HLA-DRB5, HLA-E, HLA-F, HNF4A, HRAS, HRH1, HRH3, HRH4, HSP90AA1, HSP90AB1, HSP90B1, HSPA1B, HSPA1L, HSPA2, HSPA6, HSPA8, HTR1B, HTR1D, HTR1E, HTR1F, HTR2A, HTR2C, HTR4, HTR5A, HTR6, HTR7, IAPP, ICOS, IFNA1, IFNA10, IFNA13, IFNA14, IFNA16, IFNA17, IFNA2, IFNA21, IFNA4, IFNA6, IFNA7, IFNA8, IFNAR1, IFNAR2, IFNB1, IFNG, IFNGR1, IFNGR2, IFNK, IFNL1, IFNL2, IFNLR1, IGF1, IGFBP3, IHH, IL10, IL10RA, IL10RB, IL11, IL12A, IL12B, IL12RB2, IL13, IL13RA1, IL15, IL15RA, IL17B, IL17RA, IL17RB, IL18, IL18R1, IL18RAP, IL19, IL1A, IL1B, IL1R1, IL1R2, IL1RAP, IL2, IL20RA, IL20RB, IL21, IL21R, IL22RA1, IL22RA2, IL23A, IL23R, IL26, IL2RA, IL2RB, IL2RG, IL3, IL3RA, IL4, IL4R, IL5, IL5RA, IL6, IL6R, IL6ST, IL7, IL7R, IL9, IL9R, INHBA, INHBB, INHBC, INHBE, INPP5D, INS, ITGA1, ITGA10, ITGA11, ITGA3, ITGA4, ITGA5, ITGA6, ITGA7, ITGA8, ITGA9, ITGAL, ITGAM, ITGAV, ITGB1, ITGB2, ITGB3, ITGB7, ITPR2, ITPR3, ITSN1, JAK1, JAM2, JAM3, JUNB, JUP, KDR, KISS1, KISS1R, KIT, KITLG, KLK3, KNG1, KRAS, LAMA1, LAMA2, LAMA3, LAMA4, LAMA5, LAMB1, LAMB2, LAMB3, LAMC1, LAMC2, LAMC3, LCK, LDLRAP1, LEF1, LEP, LEPR, LHB, LHCGR, LIF, LIFR, LPAR2, LPAR3, LPAR4, LTA, LTB, LTB4R2, LTBR, MADCAM1, MAP2K1, MAP2K2, MAP2K4, MAPK10, MAPK11, MAPK12, MAPK13, MAPK14, MAPK3, MAPK7, MAPK8, MAPK9, MAX, MC1R, MC3R, MC4R, MC5R, MCHR2, MDM2, MECOM, MET, MITF, MLH1, MLN, MMP1, MMP14, MMP2, MMP3, MMP9, MPL, MSH2, MSH3, MSH6, MTNR1A, MTNR1B, MTOR, MVB12B, MYL10, MYL11, MYL12A, MYL2, MYL5, MYL7, NAA10, NCF1, NCF2, NCK1, NCK2, NEDD4, NET1, NFATC1, NFATC2, NFKB1, NFKB2, NFKBIA, NFKBIB, NGFR, NMB, NMBR, NMUR1, NMUR2, NOS3, NOX1, NOX3, NPBWR1, NPFF, NPFFR1, NPPA, NPS, NPW, NPY, NPY1R, NPY2R, NPY4R, NPY5R, NRAS, NRP1, NRP2, NTRK1, NTS, NTSR1, OCLN, OPN1LW, OPN1SW, OPN3, OPRD1, OPRK1, OPRL1, OR10A3, OR10A4, OR10A6, OR10AG1, OR10G3, OR10G4, OR10G7, OR10H2, OR10J1, OR10J5, OR10K1, OR10K2, OR10S1, OR10W1, OR11G2, OR14A16, OR14J1, OR14K1, OR1A1, OR1B1, OR1D2, OR1D5, OR1E1, OR1E2, OR1G1, OR1J1, OR1J2, OR1K1, OR1L1, OR1L4, OR1L6, OR1S1, OR2A14, OR2A2, OR2A25, OR2A4, OR2A5, OR2A7, OR2AE1, OR2AK2, OR2B11, OR2B2, OR2B3, OR2C1, OR2C3, OR2G3, OR2G6, OR2J3, OR2L13, OR2L2, OR2L3, OR2L8, OR2M2, OR2M3, OR2M7, OR2T1, OR2T11, OR2T2, OR2T27, OR2T29, OR2T3, OR2T33, OR2T35, OR2T4, OR2T5, OR2W3, OR2Y1, OR3A1, OR3A2, OR3A3, OR4A15, OR4A16, OR4A47, OR4B1, OR4C11, OR4C16, OR4C3, OR4D5, OR4E2, OR4F15, OR4F17, OR4F5, OR4F6, OR4K1, OR4K13, OR4K15, OR4K17, OR4K2, OR4K5, OR4N2, OR4N5, OR4S1, OR4S2, OR4X1, OR51A2, OR51A4, OR51A7, OR51B2, OR51B4, OR51B5, OR51B6, OR51D1, OR51E2, OR51F2, OR51G1, OR51G2, OR51I1, OR51I2, OR51L1, OR51M1, OR51Q1, OR51S1, OR51T1, OR52A1, OR52A5, OR52B6, OR52D1, OR52E2, OR52E4, OR52E6, OR52E8, OR52H1, OR52I1, OR52K1, OR52L1, OR52N1, OR52N2, OR52N4, OR52N5, OR52R1, OR52W1, OR56A3, OR56A4, OR56B4, OR5A1, OR5A2, OR5AC2, OR5AS1, OR5AU1, OR5C1, OR5D13, OR5D16, OR5H2, OR5H6, OR5I1, OR5J2, OR5K2, OR5L2, OR5M8, OR5M9, OR5P2, OR5T1, OR5T2, OR5T3, OR5V1, OR5W2, OR6A2, OR6B1, OR6B2, OR6C1, OR6C2, OR6K2, OR6K3, OR6K6, OR6M1, OR6N2, OR6S1, OR6T1, OR6Y1, OR7A10, OR7C2, OR7G2, OR7G3, OR8A1, OR8B12, OR8B3, OR8D1, OR8H1, OR8H2, OR8H3, OR8J3, OR8K1, OR8K3, OR8S1, OR8U3, OR9A2, OR9G4, OR9I1, OS9, OSM, OSMR, OXT, OXTR, P2RY10, P2RY12, P2RY13, P2RY14, P2RY2, P2RY6, P4HB, PAG1, PAK1, PARD3, PARD6A, PARD6B, PARD6G, PAX8, PDE11A, PDE1B, PDE2A, PDE3B, PDE4B, PDE4C, PDE4D, PDE7A, PDE8B, PDGFA, PDGFB, PDGFRA, PDGFRB, PDPK1, PDYN, PECAM1, PENK, PF4, PF4V1, PGF, PGM1, PIAS1, PIAS3, PIAS4, PIGR, PIK3C2G, PIK3CA, PIK3CB, PIK3CD, PIK3CG, PIK3R1, PIK3R2, PIK3R3, PIK3R5, PIK3R6, PIP5K1B, PLA2G4A, PLCB1, PLCB2, PLCB3, PLCG1, PLCG2, PLD2, PLG, PLXNB1, PMCH, PML, PNOC, POMC, PPARD, PPARG, PPBP, PPP1CA, PPP1R1B, PPP2CA, PPP2CB, PPP2R1A, PPP2R1B, PPP2R5D, PPP3CA, PPP3CB, PPP3R1, PPY, PRKAA1, PRKAA2, PRKACA, PRKACB, PRKACG, PRKAR1A, PRKAR2A, PRKAR2B, PRKCA, PRKCB, PRKCE, PRKCH, PRKCI, PRKCQ, PRKCZ, PRL, PRLR, PROK1, PSD, PTAFR, PTCH1, PTCH2, PTEN, PTGDR, PTGER1, PTGER2, PTGER3, PTGER4, PTGFR, PTGIR, PTH, PTH1R, PTHLH, PTK2B, PTPN11, PTPN13, PTPN6, PTPRC, PYY, QRFPR, RAB11A, RAB11FIP3, RAB11FIP5, RAB22A, RAB4A, RAB5A, RAB5B, RAB5C, RABEP1, RAC1, RAC3, RALA, RALB, RALBP1, RALGDS, RAMP1, RAMP3, RAP1A, RAP1B, RAPGEF3, RAPGEF4, RARA, RARB, RASA1, RASGRF1, RASGRF2, RASGRP1, RASGRP2, RASSF1, RB1, RBSN, RBX1, RELA, RELT, RET, RGR, RGS11, RGS12, RGS18, RGS19, RGS2, RGS20, RGS7, RGS8, RGS9, RHEB, RHO, RHOB, RHOG, RHOH, RICTOR, RLN2, RNF41, ROCK1, ROCK2, RPA1, RPS6, RPS6KA1, RPS6KA2, RPS6KA3, RPS6KA6, RPS6KB1, RPS6KB2, RPTOR, RRH, RUNX1, RXFP1, RXFP3, RXRB, RXRG, S1PR1, S1PR2, S1PR4, S1PR5, SAA1, SCT, SCTR, SDCBP, SERPINE1, SH3GL2, SH3GL3, SH3GLB2, SH3KBP1, SHC1, SHC2, SHH, SIRT1, SMAD2, SMAD3, SMAD4, SMO, SMURF1, SMURF2, SNF8, SOS1, SOS2, SP1, SPI1, SRC, SSH1, SST, SSTR1, SSTR2, SSTR3, SSTR4, SSTR5, STAM2, STAT1, STAT2, STAT3, STAT5A, STAT5B, STK11, STK36, STK4, STRADA, SUFU, TAAR5, TAAR8, TAF1, TAS1R1, TAS1R3, TBXA2R, TCF7, TCF7L1, TCF7L2, TFG, TFRC, TGFA, TGFB1, TGFB2, TGFB3, TGFBR1, TGFBR2, THBS1, THY1, TNC, TNF, TNFRSF10A, TNFRSF10B, TNFRSF10D, TNFRSF11A, TNFRSF11B, TNFRSF12A, TNFRSF13B, TNFRSF13C, TNFRSF14, TNFRSF17, TNFRSF18, TNFRSF1A, TNFRSF1B, TNFRSF25, TNFRSF6B, TNFSF10, TNFSF11, TNFSF12, TNFSF13, TNFSF13B, TNFSF14, TNFSF15, TNFSF4, TNFSF8, TNFSF9, TPM3, TPR, TRAF1, TRAF2, TRAF3, TRAF5, TRAF6, TRH, TRHR, TRIO, TSC1, TSC2, TSG101, TSLP, TWIST1, TXK, UBQLN1, ULK1, ULK2, USP8, UTS2B, VAV1, VAV2, VCAM1, VCL, VEGFA, VEGFB, VEGFD, VHL, VIP, VIPR1, VPS25, VPS28, VPS36, VPS37A, VPS37B, VPS37C, VPS4A, VPS4B, VTA1, WASL, WNT1, WNT10B, WNT16, WNT2, WNT2B, WNT3, WNT4, WNT5A, WNT5B, WNT6, WNT7A, WNT7B, WNT8A, WNT8B, WNT9A, WNT9B, WWP1, XCL1, XCL2, XCR1, XIAP, YES1, YWHAB, ZBTB16
